Gene lists read by software from the paper's tables and supplementary files (Rummagene). Names were converted to human gene symbols, whatever the organism studied; row order is not kept.

Genes (13): ABCC1, ACSM2A, CPS1, DMGDH, DPEP1, FBXL20, IGF2R, LHPP, PLA2G15, SLC22A1, SLC25A45, SLC6A13, TPRKB
Column: v1.xml-Table_2-eGFR_associated_gene_loci

Paper: PMC8741745
